Paper: PMC6336863
Gene lists read by software from the paper's tables and supplementary files (Rummagene). Names were converted to human gene symbols, whatever the organism studied; row order is not kept.

Column: 41398_2018_Article_344.nxml--Antibody
Caption: frozen sections. Sections were permeabilized, blocked, and incubated in primary antibody solution overnight (Table **1**)  List of all antibodies used in the studyMAP2CTIP2VGLUT1HOMER1GFAPNEUNGAD65/67GFPBRN2TBR1PSD95SATB2CD24-PECD45-AF647
Genes (10): BCL11B, DLG4, GFAP, HOMER1, MAP2, POU3F2, RBFOX3, SATB2, SLC17A7, TBR1
